Paper: PMC12037812
Source: Rummagene, which extracts columns of genes from supplementary tables. Genes are given as human symbols even where the study used another organism, and not in the table's order.

Column: 41598_2025_Article_98214.nxml-Table_1-Gene_Symbol
Genes (5): AKT1, CCND1, JUN, MYC, TP53
